Paper: PMC12072413
Source: Rummagene, which extracts columns of genes from supplementary tables. Genes are given as human symbols even where the study used another organism, and not in the table's order.

Column: ijms-26-04412.nxml-Table_1-RNA
Genes (20): ACKR2, BRD4, CCL1, CCL26, CD200, CERS6, CLEC7A, CST7, FFAR2, NFKBIZ, P2RX7, PSEN1, PTGER3, PTGES, PXK, STAP1, TICAM2, TNFRSF4, TOLLIP, TUSC2

Column: ijms-26-04412.nxml-Table_1-Protein
Genes (12): C1QTNF3, CD5L, CLEC7A, CRHBP, F8, PRKCZ, RIPK1, SCN11A, SPINK7, TNFRSF4, TOLLIP, ZEB2

Column: ijms-26-04412.nxml-Table_1-Unnamed_3
Genes (12): ACKR2, BDKRB2, CDH5, CRHBP, CRLF2, FBXL2, GPR33, MEP1B, SMO, SPINK7, TNFRSF4, TOLLIP

Column: ijms-26-04412.nxml-Table_1-Unnamed_4
Genes (12): ACKR2, CCL22, CD5L, CELA1, COL6A1, CRLF2, KDM4D, PRKCZ, RIPK1, SMO, TNFRSF4, TOLLIP

Column: ijms-26-04412.nxml-Table_1-Unnamed_5
Genes (20): AGER, ATRN, BCR, CD200R1, CRHBP, CXCL10, GATA3, GHRL, IL1R1, IL1RAP, MGLL, MIF, PARK7, PPBP, PTN, PTPN6, RARRES2, SNAP23, TNFRSF1A, VAMP8

Column: ijms-26-04412.nxml-Table_3-Unnamed_0
Genes (10): ANXA1, AXL, CCL5, FPR2, IL18, ITGAM, ITGB2, S100A8, S100A9, SELP

Column: ijms-26-04412.nxml-Table_3-Mild
Genes (27): ANXA1, AXL, C3, CCL11, CCL17, CCL19, CCL22, CCL24, CCL3, CCL4, CCL5, CCL7, CYBA, EPHB6, FPR2, GRN, HAVCR2, IFNG, IL18, ITGAM, ITGB2, RPS19, S100A8, S100A9, SELP, TNFRSF1A, ZDHHC12

Column: ijms-26-04412.nxml-Table_3-Severe
Genes (35): ANXA1, AXL, C3, CCL11, CCL17, CCL19, CCL22, CCL24, CCL3, CCL4, CCL5, CCL7, CCR7, CD14, CTSS, CYBA, EPHB6, FFAR2, FPR2, GRN, HSPA4, IL17B, IL18RAP, IL22RA2, ITGAM, ITGB2, LPL, MIF, NAMPT, RPS19, S100A8, S100A9, SERPINE1, TNFRSF1A, ZDHHC12

Column: ijms-26-04412.nxml-Table_3-Unnamed_6
Genes (34): ANXA1, AXL, C3, CCL11, CCL17, CCL19, CCL2, CCL22, CCL24, CCL3, CCL4, CCL5, CCL7, CTSS, CYBA, EPHB6, FPR2, GRN, IFNG, ITGAM, ITGB2, LDLR, MUC19, MVK, PLA2G7, RPS19, S100A8, S100A9, SELP, SERPINE1, SNCA, TIPE2, TNFRSF1A, ZDHHC12
